Paper: PMC4445744
Gene lists read by software from the paper's tables and supplementary files (Rummagene). Names were converted to human gene symbols, whatever the organism studied; row order is not kept.

Column: tp2014139x9.xls-sorted_adjusted_pval_05-Gene_Symbol
Caption: Click here for additional data file
Genes (1070): AAK1 AASDHPPT ABCA1 ABCA13 ABCA8 ABRAXAS2 ABTB1 ACADL ACAP3 ACOT11 ACRV1 ADAM9 ADAMTS8 ADAMTS9 ADCK2 ADCY5 ADGRF1 ADPRHL1 AFDN AFF1 AFF4 AFG2A AGBL5 AGGF1 AGR3 AGXT2 AK7 AKAP3 AKNAD1 ALDH1A2 ALG6 ALKBH1 ALS2 AMBN ANAPC5 ANK1 ANKRD17 ANKRD36 ANO4 ANTXR1 ANTXR2 AP4E1 APLNR APOB APOF APTX AQP1 AREL1 ARFGEF2 ARGLU1 ARHGAP22 ARHGAP27 ARHGDIG ARID4B ARID5B ARMCX4 ARPC2 ART1 ASAP3 ASB1 ASB10 ASB5 ASB9 ASPH ASPM ATAD3B ATN1 ATP10A ATP12A ATP13A3 ATP13A4 ATP6V0D2 ATP8B3 ATRX ATXN7L3B AURKA AURKAIP1 AVPR1A BAG2 BANF2 BBLN BCL2L15 BCLAF1 BDP1 BEND7 BICD2 BLOC1S6 BMP10 BMP8B BMPR1B BNC2 BOD1L1 BORCS8 BPIFA3 BROX BRWD1 C10orf67 C10orf90 C15orf40 C17orf100 C19orf73 C1orf122 C1orf174 C21orf58 C4orf33 C5orf24 C8G C9orf72 CA1 CA12 CACNA1B CACNA1H CACNA1I CACNA2D1 CACNB2 CACNB3 CADM2 CADPS CALD1 CALN1 CAMK2A CAPRIN1 CAPZB CARMIL1 CARMIL2 CATSPER3 CBLN2 CC2D2A CCDC178 CCDC18 CCDC186 CCDC54 CCDC62 CCDC71L CCDC88A CCDC93 CCK CCL23 CCN2 CCZ1 CD163 CD8B CDADC1 CDC14B CDC23 CDC27 CDCP1 CDH8 CDHR5 CDK12 CDK15 CDK19 CDK6 CDKL2 CDO1 CDPF1 CEACAM3 CEACAM5 CEACAM6 CEACAM7 CEBPZ CELA3A CELF1 CELF5 CELSR2 CEMIP CEP104 CEP250 CEP350 CEP57 CFAP410 CHCHD1 CHD5 CHIC1 CHRDL1 CHRNA10 CHRNA3 CILP CIRBP CLCA1 CLCN5 CLIP1 CLRN1 CLUL1 CMTM1 CMYA5 CNTFR CNTN4 CNTNAP2 COIL COL27A1 COL6A1 COL6A6 COMMD5 COPS9 COQ3 COQ8A CORO1B COX18 CP CPAP CPEB3 CPN2 CPSF2 CPT1C CRHR2 CRNN CRYGA CSDE1 CSF1 CSHL1 CSMD1 CSMD2 CSMD3 CSNK1G1 CSPP1 CST1 CST9L CTCF CTDSPL2 CTNNB1 CTSV CUBN CUL4B CUX1 CWC15 CXADR CXCL11 CYBB CYGB CYLC2 CYP17A1 CYP19A1 CYP2C9 DAAM2 DAB2 DACH1 DALRD3 DAPP1 DCAF12L1 DCAF7 DCHS2 DDAH1 DDX17 DDX18 DDX51 DDX54 DDX6 DEFB119 DES DEUP1 DGKB DHX36 DHX9 DIAPH3 DIPK1B DISP1 DLEC1 DLG3 DLX1 DNAH3 DNAJA4 DNAJC2 DNAJC22 DOCK2 DOCK4 DOCK6 DOCK8 DPM2 DPP9 DPY19L4 DR1 DRAXIN DRD2 DSCAM DSCAML1 DSEL DSP DTNA DUOX2 DUSP9 DYNC2H1 DYNLT2 EBF2 EBF3 EEA1 EFCAB5 EHBP1L1 EHD2 EHMT1 EIF2B4 EIF4G1 ELMO2 ELP2 ELP6 EMC3 EMCN EMILIN2 EMILIN3 EML6 EMP2 ENTPD3 ENTREP1 EPB41L3 EPB41L5 EPHA5 EPHX3 ERICH4 ERVFRD-1 ERVW-1 ESCO1 ESRP1 ESRRB ETAA1 ETNPPL ETV1 EWSR1 EXOC5 EXOSC6 EYA1 EZH1 FAAP100 FAAP20 FABP1 FAF2 FAM111B FAM120A FAM149B1 FAM162A FAM186B FAM228A FAM3A FAM53C FANCB FANCD2 FBLN5 FBN3 FBXL16 FBXL18 FBXO10 FBXO11 FBXO40 FBXW11 FCAR FDCSP FER1L5 FGA FGFR1OP2 FGFR2 FHAD1 FLCN FLT4 FMO2 FNDC3A FNDC5 FNDC9 FOXA1 FRAT2 FREM3 FRMD4A FRMPD3 FRYL FSIP2 FUT9 FXR1 FYRD1 FZD4 FZD9 G3BP1 GABBR1 GABBR2 GABRA2 GABRA3 GAD2 GAN GAP43 GAPDH GAPVD1 GAREM1 GARIN4 GATAD1 GDAP2 GDF2 GEN1 GFRA4 GINS2 GJA3 GJA4 GLG1 GLUD2 GMEB2 GNG13 GNGT1 GOLGA8A GOSR2 GPAM GPBP1L1 GPHB5 GPHN GPM6A GPM6B GPR143 GPR20 GPSM1 GRIA2 GRIK1 GSN GSPT1 GSTT4 GTF2F1 GTF2I GTSE1 GUCA1C H1-6 H4C7 HABP2 HAX1 HBS1L HELQ HERC4 HINT3 HIPK2 HLA-DRB4 HMGCS2 HNF1A HNF4G HNRNPUL1 HOXC10 HPD HRC HS6ST2 HSCB HSPB6 HTATSF1 HTR1B HTR3A HTR7 HYDIN IBTK IGIP IGSF1 IGSF10 ILF3 INTS14 IPO9 IQGAP1 IQSEC2 IRAK2 IRF2BP2 ITGA10 ITGA6 ITGA8 ITGA9 ITIH2 IWS1 JAK3 JAZF1 KCMF1 KCNC3 KCNE4 KCNF1 KCNH6 KCNJ3 KCNJ9 KCNK2 KCNK3 KCNU1 KDM5A KDM6A KHDRBS1 KIAA0825 KIF24 KIF5A KLF1 KLF9 KLHL22 KLHL5 KLK13 KLRB1 KLRD1 KLRG2 KMT2A KMT5A KNCN KPNA5 KRT16 KRT40 KRT75 KRTAP3-1 KRTAP4-1 KRTAP4-3 KTN1 LARP1 LARP1B LARS1 LATS1 LCE1E LEAP2 LEMD1 LGR4 LGR5 LHX6 LILRA5 LIMCH1 LIMD2 LIPC LIPF LIX1 LMO4 LONRF3 LPIN2 LRATD1 LRIG1 LRRC17 LRRC20 LRRC28 LSM7 LTBP2 LUC7L3 LUZP1 LYPD6 LYZL4 MACROH2A1 MAGEA11 MAGI1 MAGI2 MAN1A2 MANEA MAP3K19 MAP3K2 MAP4 MAP4K5 MAPK1 MARCHF9 MATR3 MBD3 MBTD1 MC2R MCAM MCF2L MDFIC MDM4 MECOM MEFV MEGF8 METTL15 MEX3D MGARP MGST3 MIPOL1 MIS18BP1 MLIP MMACHC MMP16 MMP21 MMP28 MOBP MOGAT1 MORN1 MPL MPRIP MROH1 MRPL1 MRPL40 MRPL47 MRS2 MTHFSD MTMR6 MUC5AC MVB12B MYCN MYH11 MYH8 MYLK MYO7A NAALAD2 NAV3 NBAS NBPF4 NBR1 NCAM2 NCOA7 NDST4 NDUFB8 NDUFS1 NEBL NEDD4L NEDD8 NEUROD1 NFAT5 NFATC2IP NFIA NFIB NFIC NFIX NHSL2 NIPBL NKX2-2 NLRP12 NMUR2 NODAL NOTCH1 NOVA1 NOVA2 NOX1 NPAS3 NPR1 NR1I3 NR4A3 NR6A1 NREP NRXN2 NTRK3 NUAK1 NUDT3 NUMA1 NUP50 NUP58 OBSCN OBSL1 OGA OPRM1 OR10C1 OR1G1 OR3A3 OR52D1 OR5H1 OR6A2 ORC6 OSBPL1A OSBPL8 OTOS OTUD4 PAK2 PAK4 PALMD PAPPA2 PARD6B PARD6G PARVB PAX7 PCDHB11 PCDHB16 PCDHB5 PCDHGA8 PCIF1 PCLAF PCM1 PCMTD1 PCNX2 PCSK2 PCYT1B PDCD7 PDE12 PDSS1 PDYN PERP PET100 PFKFB1 PGBD4 PGCKA1 PHC3 PHF21A PHF3 PHLDB2 PI15 PI4K2A PIK3CB PIP PIP4K2C PIWIL2 PLAA PLAAT1 PLB1 PLCE1 PLEKHA8 PLEKHJ1 PLPBP PLPPR5 PLXNB1 PNPLA7 POFUT2 POLH POLI POLR1H PPFIA2 PPIG PPP1R12C PPP1R37 PPP2R3A PPP2R5C PPP3CC PRB3 PRDM2 PRDM7 PREX2 PRICKLE3 PRKAG3 PRKAR2A PRKG1 PRND PROM1 PROP1 PRORP PRR16 PRR23E PRRC2C PRRG3 PSG5 PSMB1 PSME4 PSMF1 PTCH1 PTCHD4 PTGDR2 PTGDS PTGER3 PTGS1 PTPN11 PTPN5 PTPRA PTPRD PUM1 PVR PYCR2 PZP QDPR RAB11B RAB11FIP4 RAB1A RAB3C RAB3IL1 RAB40AL RAB40B RAB7A RAB9B RAD23A RANBP10 RAPH1 RASGEF1B RBBP4 RBFOX1 RBL2 RBM14 RBM27 RBM47 RC3H1 REM2 REPS2 REST RFTN2 RFX4 RGL4 RGSL1 RHBDL3 RHOF RHOJ RIF1 RIMS3 RIT2 RMDN2 RNF157 RNF186 RNF187 RNF19A RNF6 RNF7 RNFT2 RORA RP9 RPAIN RPH3A RPL27 RPL6 RPS16 RPS18 RPS27 RPS7 RPUSD3 RRM1 RSBN1 RSPH14 RYR3 S100A10 SACK1B SACK1H SAFB SAG SALL1 SAMD4A SAMD5 SATB2 SBF1 SBK1 SCAMP4 SCGN SCN2A SEC22C SELE SELP SEMA6A SEPHS2 SEPTIN1 SEPTIN6 SERPINA5 SERPINB12 SERPINB13 SETD2 SETD5 SF3A2 SGMS2 SH2D6 SHISA2 SIGLEC6 SIKE1 SIM2 SIN3A SIRPG SKIC3 SLC11A1 SLC13A3 SLC16A3 SLC17A1 SLC19A1 SLC22A7 SLC23A2 SLC24A1 SLC25A21 SLC25A24 SLC25A30 SLC25A37 SLC25A45 SLC30A1 SLC30A4 SLC38A1 SLC38A11 SLC38A7 SLC39A3 SLC45A3 SLC46A1 SLC48A1 SLC4A4 SLC4A9 SLC5A2 SLC6A2 SLC6A9 SLC7A13 SLC7A14 SLC8A1 SLC9C2 SLCO1C1 SLITRK2 SLURP1 SMAD4 SMAD5 SMARCA4 SNTG1 SON SORCS1 SOST SP3 SPAG9 SPATA16 SPATA17 SPATA31C2 SPATA46 SPCS3 SPIN1 SPMIP8 SPOCK3 SPRR1A SPRR1B SQSTM1 SRCAP SREBF2 SREK1 SRGAP3 SRP72 SRPX2 SRRM2 SRRT SS18 SSBP4 SSRP1 ST6GALNAC2 ST7L STAU1 STK33 SUFU SUPT16H SUV39H1 SV2B SV2C SVIP SYCP1 SYNE1 SYNPO SYNPO2 SYT1 SYTL2 SZRD1 TAAR8 TAF1 TAF15 TAFA1 TARS1 TAS2R14 TAS2R19 TAS2R38 TBC1D14 TBC1D21 TBC1D32 TBL2 TBX1 TBX10 TBX18 TCF24 TCF7L2 TCP10L TDRD5 TECTA TEKT2 TEX13A TF TFAP2B TFE3 TFRC TGIF2 TGIF2LY TGM4 THAP6 THPO THRAP3 THSD4 TKTL1 TLE1 TLK2 TM9SF3 TMED5 TMEM106A TMEM106B TMEM130 TMEM144 TMEM161B TMEM165 TMEM238 TNC TNFRSF10C TNKS TNNT2 TNP2 TNRC18 TNRC6B TOP1 TOP2A TP53INP1 TPM4 TPR TRAK2 TRIM58 TRIM73 TRMT2A TRNP1 TRPC6 TRPC7 TRPM6 TRPV3 TSGA10 TSHZ2 TSNARE1 TSNAX TTLL13 TUT4 TWIST1 TXLNA TXNDC2 UBE3A UBE3B UBL5 UBN1 UBN2 UBXN10 UCKL1 UFL1 UGGT1 UGT3A1 ULK4 UPK2 UQCC1 UQCC5 UQCRQ USH1C USO1 USP10 VAPB VCL VN1R5 VPS26A VPS50 VSNL1 WASF2 WASHC4 WASL WDR27 WDR38 WDR4 WDR48 WDR53 WDR62 WDR93 WFDC2 WIPF3 WNK1 WNT9B WTAP XAB2 XIRP1 XK XPNPEP2 YLPM1 YME1L1 YTHDC1 YWHAH ZBED6 ZBTB16 ZC3H11A ZC3H7A ZDHHC21 ZEB1 ZFAND5 ZFHX4 ZFR ZHX3 ZMYM2 ZMYM5 ZNF10 ZNF117 ZNF135 ZNF154 ZNF157 ZNF219 ZNF226 ZNF268 ZNF28 ZNF326 ZNF362 ZNF382 ZNF396 ZNF467 ZNF518B ZNF544 ZNF551 ZNF569 ZNF574 ZNF582 ZNF605 ZNF609 ZNF618 ZNF638 ZNF655 ZNF662 ZNF664 ZNF71 ZNF736 ZNF770 ZNF775 ZNF81 ZNF829 ZP4 ZSCAN18

Column: tp2014139x9.xls-sorted_or-_1_2_adj_fold-Gene_Symbol
Caption: Click here for additional data file
Genes (427): A2M ABAT ABHD6 AFF3 AHNAK ALDH5A1 ALPK2 AMFR ANAPC5 ANKDD1A ANKRD36 ANKRD36B ANTXR2 ANXA1 APBB2 APLP2 APOL1 APP ARHGAP44 ARID1B ASB1 ASCL1 ASPM ATP13A3 ATP5F1C ATP7A ATRX ATXN7L3B AUTS2 B4GALT1 BAG3 BAIAP2L1 BANK1 BCAT1 BCLAF1 BCR BDP1 BHLHE22 BLK BMPR1A BOD1L1 BPIFA3 BRCC3 BTNL9 C17orf100 C17orf58 C1RL C5orf24 C8G CACNB2 CADPS2 CAPN2 CBLB CCDC18 CCDC186 CCDC198 CCDC88A CCDC93 CCR1 CCR2 CCR7 CCR8 CD1C CD84 CDC25A CDC27 CDH1 CDK6 CDK8 CEP350 CEP57 CISD2 CKLF CLEC4A CLIC6 CLIP1 CMPK2 CNKSR3 CNR1 COL4A3 COL4A4 CORO1B CPAP CRIM1 CSNK1G1 CSPP1 CTSC CYP1B1 DACT1 DBN1 DCAF7 DDX17 DDX3Y DDX6 DDX60L DHX9 DLG1 DLGAP1 DNAJC6 DNASE1L3 DNMBP DOCK8 DOCK9 DPP9 DSC2 DSC3 DTX4 DUSP6 EDN1 EDNRB EEA1 EGFR EGLN3 EGR1 EHBP1L1 EHMT1 EIF1 EIF1AY EIF4G1 ENC1 ENDOD1 ENPP2 EP300 EPS8 ERICH5 ESCO1 EZH1 F13A1 FAF2 FAM111B FAM13A FAM169A FAM174B FAR2 FBXO11 FERMT2 FGF7 FGL2 FOS FOXP1 FRMD4A FUS FYN G3BP1 GALNT7 GAN GCSAM GEN1 GFOD1 GIMAP1 GIMAP6 GIMAP7 GLT1D1 GNAS GNB4 GOLGA8A GOLIM4 GPC4 GPR183 GPX7 GSPT1 GTSF1 HAVCR2 HBD HCK HDGFL3 HECTD2 HECW2 HINT3 HOXB2 HOXB3 HTATSF1 ID2 IFI16 IFI6 IFIT1 IFIT5 IKZF1 IKZF3 IL18R1 IL1R1 IL1R2 ILF3 INPP5F IQGAP1 IRAK1BP1 ITGAM IWS1 JADE3 KAT6A KCNA1 KCNJ15 KCNK1 KDM6A KIF21A KLF3 KLHL14 KLHL5 KLHL6 KLHL7 KMT2A KNL1 KRAS KRT7 LARP1 LARP6 LARS1 LGALS14 LGALS3BP LIAT1 LMO7 LRRC4C LRRK2 LTBP4 LTN1 LUC7L3 LUZP1 MAP1B MAP4K5 MATR3 MBD1 MBTD1 MCTP2 MDFIC ME1 MEIS2 MEX3D MFSD6 MIS18BP1 MOK MORF4L2 MPRIP MS4A7 MSX1 MTMR6 MUC19 MYADM NBN NCALD NEFH NEXMIF NFAT5 NFIC NFIL3 NIPBL NLK NLRP2 NLRP7 NR4A2 NSMAF NTRK2 NUDT12 NUP58 NXPE3 OCLN OGA OSBPL8 OSR2 OTUD4 P3H2 PARD3 PARVB PCM1 PCMTD1 PCNX1 PDCD7 PDS5A PERP PFN2 PHACTR2 PHC3 PHLDA1 PIEZO2 PIGR PIK3AP1 PLA2G4C PLAAT3 PLD1 PLEKHA2 PLOD2 PNKD POMZP3 PRKCH PRPF6 PRR18 PRRC2C PSME4 PTGER4 PTGS1 PTGS2 PTPRA PTPRK PVRIG RAB13 RAPGEF2 RARA RASSF6 RBL2 RBM27 RECQL RESF1 RFX2 RFX7 RGCC RNF19A RNF213 RORA RPS24 RPS4Y1 RSAD2 RUBCNL RUFY3 S100A10 S100A4 SAMD9L SAMSN1 SASH1 SAV1 SCAMP1 SCARF1 SDC1 SECISBP2L SEPTIN11 SEPTIN6 SERPINB1 SERPINB10 SETD2 SGMS2 SH3RF3 SHOX2 SIK3 SIKE1 SKIC3 SLAIN1 SLC12A7 SLC16A14 SLC23A2 SLC25A43 SLC47A1 SLC8A3 SMAD5 SMARCA2 SMC1A SMC3 SMC5 SMC6 SMCHD1 SOCS3 SON SP100 SPAG9 SREK1 SSH2 STC2 STEAP1 STEAP2 STK33 SUPT16H SVIL SYNE2 TAGAP TATDN3 TBC1D30 TBX21 TCAIM TCFL5 TENT5A THAP6 THRAP3 TINAG TMEM107 TMEM254 TMEM273 TMPRSS6 TMTC1 TNFRSF19 TNFSF10 TNS3 TOP1 TOX TPD52L1 TPM2 TPM4 TPR TRIM2 TRIM29 TRIM59 TRIM73 TSPAN12 UBAP2L UBE2QL1 UCHL1 UGGT1 UNC13B UPP1 UQCC1 USO1 USP36 UST VASH2 VPREB3 VPS50 WASHC4 WASL WDFY1 WNK1 XCL1 YLPM1 YTHDC1 ZBED6 ZBTB10 ZBTB24 ZFHX3 ZFP36L1 ZFR ZGRF1 ZMYM2 ZMYM5 ZNF326 ZNF362 ZNF503 ZNF567 ZNF638 ZNF655 ZNF670 ZNF800 ZNF880

Column: tp2014139x8.xls-sorted_or-_1_2_adj_fold-Gene_Symbol
Caption: Click here for additional data file
Genes (751): ABCB6 ABCD3 ABHD11 ABHD17B ABO ACKR3 ACOXL ACTN1 ACTR2 ACTR3 ADGRD1 AFF3 AGFG1 AGGF1 AGPAT3 AIM2 AK7 AKAP13 AKIRIN2 ALDH1L2 ALDH5A1 ALPK1 AMMECR1 ANK1 ANKEF1 ANKRD36 ANKRD36B ANO5 AP1S3 APOOL APP ARGLU1 ARHGAP44 ARID1B ARID4B ARL4A ARL4C ARMCX4 ARSD ASB12 ASPM ATAD5 ATP13A3 ATP8A1 ATRX ATXN1 ATXN7L3B AUTS2 B4GALT6 BAD BAG4 BANK1 BASP1 BBOF1 BCL2L11 BCLAF1 BCR BDP1 BEND4 BEX3 BEX4 BEX5 BICD2 BIN1 BOD1L1 BRWD3 C12orf75 C14orf132 C1orf115 C1orf21 C20orf203 C21orf58 C5orf22 C5orf24 CA2 CACNA1A CADM1 CALN1 CAND1 CASP1 CBL CCAR1 CCDC152 CCDC178 CCDC18 CCDC186 CCDC50 CCDC8 CCDC88A CCL27 CCND2 CCNE2 CCNF CCNL1 CCR1 CD163L1 CD200 CD274 CD40 CD84 CDC27 CDC5L CDCA2 CDCA7 CDH1 CDIP1 CDK14 CDK5R1 CDK6 CEMIP2 CENPI CEP104 CEP15 CEP290 CEP350 CEP57 CETP CFL2 CHAF1A CHD1L CHD9 CHI3L2 CHL1 CHURC1 CIMIP2A CKAP4 CKLF CLASP1 CLGN CLIC2 CLIC6 CLIP1 CLN6 CLNK CLOCK CMKLR1 CNTLN COA1 COIL COL4A3 CPAP CPNE3 CPXM1 CRCP CRIM1 CRYL1 CRYM CSNK1G1 CSPP1 CTDSPL2 CTNNA2 CTSS CXCL8 CXCL9 CXCR4 CYCS CYP1B1 CYTH1 DACT1 DAO DCAF16 DCAF8 DDX17 DDX24 DDX28 DDX42 DDX6 DELE1 DGKA DHRS2 DHX36 DHX9 DLG1 DLGAP1 DNAJC12 DNASE1L3 DNMT3A DOCK8 DPP9 DPY19L1 DPYD DPYSL2 DRC3 DTX4 DYNC1H1 DYNC1LI2 DZANK1 DZIP1 EBF1 EEA1 EFNA5 EGFR EGLN3 EHBP1 EHMT1 EIF4G1 EIF5A ENPP2 ENTR1 EPOR EPPK1 EPRS1 EPS8 ERAP2 ERLIN1 ERVK3-1 ESCO1 ESCO2 EVC EVI2A EYA2 EZR FAF2 FAM110B FAM111B FAM117B FAM120B FANCI FANCM FAR2 FBN1 FCF1 FCMR FCRL3 FCRL4 FERMT2 FEZ1 FFAR2 FHOD3 FKBP15 FKBP5 FLT1 FNIP2 FOS FOXO3 FRMD4A FRMD6 FUS FXR1 G2E3 G3BP1 GABRB2 GAS7 GATA3 GBP1 GEN1 GFOD1 GIMAP4 GIMAP8 GJB2 GJC1 GK GLG1 GNA13 GNA15 GOLGA8A GOLIM4 GPAM GPD2 GPHN GSTM3 GSTM4 GSTT1 GTF2I GTSF1 GUCY1B1 GXYLT1 HACD2 HCAR3 HDGFL3 HECTD1 HHAT HIPK2 HIPK3 HJV HLA-DQA1 HLA-DQB1 HLA-DRB4 HM13 HNRNPU HOXB7 HOXD13 HS3ST3B1 HSF5 HSP90AB1 HSPH1 HTATSF1 ICE2 IFI16 IFIH1 IFIT2 IFNA2 IGF1 IGFLR1 IGLL5 IKZF1 IKZF2 IKZF3 IL1A IL1B IL1R1 IL6ST IL7 IL7R ILF3 IMPACT INCENP INPP5F INSR IQGAP1 ISL2 ITCH ITM2B IWS1 KANSL1L KATNBL1 KBTBD2 KBTBD4 KCNA1 KCNC4 KCNQ2 KCTD12 KIAA1217 KIF21A KIF5A KLHL13 KLHL24 KLHL34 KLHL5 KLRD1 KMT2A KMT2C KNL1 KPNA3 KRAS KRTAP4-5 L1TD1 LAMP5 LAPTM4B LARP6 LARS1 LAT LDLRAD4 LGALSL LIPH LMO7 LNX1 LOC389831 LOXL3 LPGAT1 LRCH3 LRP12 LRP6 LSG1 LTN1 LUC7L3 LUZP1 LYRM2 MACC1 MACROH2A1 MAP1A MAP1B MAP3K7CL MAP3K8 MAP4 MAP4K5 MAP7D2 MAP7D3 MARCKS MARK1 MAST4 MATR3 MBNL1 MBP MBTD1 MCC MCL1 MCM4 MDFIC MDGA1 MED1 MEF2C MEGF6 MEIS2 MEST MFHAS1 MGMT MGST1 MICAL2 MIDEAS MIS18BP1 MLF1 MMD MOB1A MORF4L2 MPEG1 MRPS31 MSX1 MTARC2 MTERF2 MTPAP MYH10 MYL12A MYO6 MYOM2 NADK2 NAPSA NASP NAT2 NAV2 NBN NEFH NEK1 NEXMIF NFAT5 NFATC2IP NFIB NFIL3 NFKBID NID1 NIPBL NLK NLRP2 NLRP4 NOL4 NOL4L NOTCH2 NPTXR NR2F2 NRIP1 NSG1 NSMAF NUP43 NUP58 NXPE3 OAT ODAD3 OGA OGDHL OSBPL8 OTUD4 OXTR PARP15 PASK PCDH10 PCDHAC1 PCM1 PCNT PDE3B PDGFA PELI1 PFN2 PGBD4 PGK1 PHACTR2 PHEX PHLDA2 PIK3C2A PIMREG PIP4K2B PKIG PKP4 PLA2G4A PLAUR PLCB1 PLD1 PLEKHA2 PLS1 PLS3 PLXNC1 PM20D2 PNISR PNMA8A POMC PPM1K PRDM2 PRDX2 PRKCA PRKD3 PRPF18 PRRC2C PRSS21 PSME4 PSPH PSTK PTER PTGER3 PTGR1 PTGR2 PTPRK PTPRN2 PTPRO PTPRS PXMP4 RAB12 RAB3D RABGAP1L RAD21 RAD23A RADX RANBP2 RAPGEF2 RARA RASSF4 RASSF6 RBM14 RBM22 RBM25 RBM26 RBM27 RBM8A RC3H2 RCAN3 RDM1 RDX RECK RESF1 RFX7 RGCC RHEBL1 RHOBTB3 RHOH RHOV RIF1 RMDN1 RNF125 RNF130 RNF166 RNF19A RNF213 RNPC3 ROBO1 ROCK1 RORA RPL38 RPP40 RPRD1A RPS23 RPS27 RPS6KA2 RSRC1 RUBCNL SAMD9L SAP30L SBNO2 SCAMP1 SCD5 SCFD1 SCT SCYL2 SDC1 SEC22C SECISBP2L SELL SEMA6A SENP1 SEPTIN10 SEPTIN6 SERPINB10 SERPIND1 SERTAD4 SESN3 SETD2 SETX SF1 SF3B1 SFRP1 SFSWAP SH3GL3 SH3KBP1 SIK1 SIKE1 SINHCAF SIRAL2 SKIC3 SLC12A1 SLC16A1 SLC16A3 SLC20A1 SLC25A36 SLC29A1 SLC2A5 SLC30A5 SLC35E2B SLC38A1 SLC39A6 SLC47A1 SLC4A9 SLC7A1 SLC9B2 SLFN13 SLFN5 SMARCA2 SMC1A SMC3 SMC5 SMCHD1 SMG7 SMIM14 SOCS1 SON SOWAHC SP100 SPAG9 SPART SPATA6L SPRED2 SPTBN1 SQSTM1 SRGN SRPRA SRSF6 SSRP1 ST7L ST8SIA4 STAP2 STEAP1 STIM2 STK33 STK4 STX11 SUPT16H SV2B SYNE2 SZRD1 TADA2A TAOK1 TBC1D4 TBC1D8 TBC1D9 TBX21 TCF4 TDRD12 TEK TENT5C TEX19 TFAM TFB2M TFG TFRC TGFBRAP1 THAP6 THRAP3 THY1 TIA1 TLR1 TMC8 TMEFF2 TMEM106B TMEM120B TMEM151A TMEM151B TMEM163 TMEM43 TMPRSS3 TMT1A TMTC1 TNFRSF11B TNFRSF18 TNFSF11 TNKS2 TNRC6B TOP1 TOX TOX4 TP73 TPBG TPCN2 TPM4 TPMT TPR TPRA1 TRAF3IP3 TRIM4 TRIM59 TRIM6 TRIQK TRIR TSPAN12 TTC32 TUBB2B TUBB6 TUBGCP2 TULP4 TUT7 UACA UBE2QL1 UBN1 UBXN4 UGCG UGGT2 UGT2B17 UGT8 UPF1 USO1 USP1 USP10 USP34 USP36 USP47 UST UTP23 VASH2 VPS13B VPS50 WASF2 WASHC4 WASL WDFY1 WDR44 WDR59 WNK1 WTAP WWOX XAF1 XCL1 XYLT2 YTHDC1 ZBED6 ZBTB20 ZBTB24 ZBTB38 ZBTB43 ZC3H11A ZC3H7A ZCCHC14 ZDHHC11 ZDHHC21 ZDHHC3 ZEB1 ZFAND6 ZFP69B ZFP91 ZFPL1 ZFR ZMYM5 ZNF195 ZNF37A ZNF470 ZNF503 ZNF514 ZNF555 ZNF567 ZNF609 ZNF626 ZNF638 ZNF655 ZNF678 ZNF777 ZNF800 ZPBP2

Column: tp2014139x8.xls-SORTED_adjusted_pval_05-Gene_Symbol
Caption: Click here for additional data file
Genes (1912): AANAT AARS2 AASDHPPT ABCA2 ABCA8 ABCB4 ABCC3 ABCD3 ABCF2 ABHD11 ABHD12 ABHD17B ABHD6 ABRAXAS2 ACACB ACAP2 ACBD5 ACER1 ACOT11 ACOT6 ACP4 ACRV1 ACSL6 ACTN2 ACTR2 ACTR3 ACVRL1 ADAM28 ADAM29 ADAMTS20 ADAMTS5 ADARB2 ADD1 ADGRG1 ADGRG6 ADH1C ADNP2 ADRA1B ADRB1 ADSL AFAP1 AFDN AFF2 AFF3 AFG2B AFG3L2 AFMID AGFG1 AGGF1 AGK AGO1 AGPAT1 AGPAT3 AGT AHCTF1 AHNAK2 AK5 AKAP13 AKAP14 AKAP8L AKIRIN2 AKR1C3 AKR1E2 AKT3 AKTIP ALDH1A3 ALDH1L2 ALDH3A2 ALDH5A1 ALG13 ALG5 ALKBH8 ALPK1 ALPK3 ALS2 AMFR AMMECR1 AMOT ANAPC5 ANGPTL7 ANKRD16 ANKRD34C ANKRD36 ANKRD39 ANKRD40 ANKS3 ANP32A ANTKMT ANXA10 ANXA9 AP1S3 AP4B1 APC APCDD1L APEX1 API5 APOOL APPL1 AQR ARAP3 ARB2A ARF6 ARFIP1 ARGLU1 ARHGAP21 ARHGAP23 ARHGAP28 ARHGEF7 ARID1B ARID4B ARIH2 ARL2BP ARMC3 ARMC5 ARPC5L ARSB ART3 ASB12 ASNSD1 ASPH ASPM ASPSCR1 ASXL2 ATAD5 ATCAY ATG4B ATG9B ATMIN ATN1 ATOH7 ATOH8 ATP13A3 ATP1B3 ATP2A2 ATP2A3 ATP2B2 ATP2B3 ATP5MC1 ATP6AP2 ATP6V0A1 ATP6V1C2 ATR ATRX ATXN3 ATXN7L3B AURKA AURKAIP1 BABAM2 BACE1 BAG1 BAG4 BAG6 BANP BAZ1B BBOX1 BCAN BCLAF1 BDKRB2 BDP1 BECN1 BET1L BICD2 BIVM BLTP2 BLVRA BMP7 BMP8B BMPER BMS1 BNC2 BOD1L1 BORCS8 BPI BPNT1 BRAP BRCC3 BRD3OS BRF2 BRPF3 BRWD3 BUD13 BYSL C10orf53 C10orf95 C11orf58 C14orf180 C19orf12 C1QTNF3 C1orf174 C1orf35 C1orf56 C20orf202 C20orf203 C21orf58 C2orf68 C5orf22 C5orf24 C5orf63 C8B C8orf58 C8orf74 CAB39 CACNA1G CACNG4 CACNG6 CACNG8 CACTIN CADM3 CADM4 CADPS CALCB CALHM6 CALR3 CAPN11 CAPN5 CAPRIN1 CARS1 CASP2 CASP6 CATSPER1 CATSPERT CBL CBLC CBLN1 CBLN4 CBY1 CBY2 CC2D2A CCAR1 CCDC12 CCDC124 CCDC149 CCDC150 CCDC178 CCDC18 CCDC186 CCDC40 CCDC59 CCDC61 CCDC7 CCDC85A CCDC88A CCDC9 CCDC97 CCL27 CCL28 CCNB3 CCNF CCP110 CCR5 CCS CCT2 CCT5 CCT7 CCT8 CCT8L2 CCZ1 CD1A CD1B CD2 CD248 CD2AP CD36 CD46 CD6 CD74 CD9 CDA CDC14B CDC20B CDC25C CDC27 CDC40 CDC42 CDC42BPG CDC42SE1 CDC5L CDCA2 CDH4 CDH6 CDH8 CDK12 CDK14 CDK15 CDK5RAP1 CDK5RAP2 CDK5RAP3 CDSN CEBPE CEBPZ CELF5 CENPI CENPO CEP104 CEP290 CEP295 CEP350 CEP57 CEP89 CERS3 CFAP43 CFAP46 CFAP61 CFAP92 CFC1 CFTR CGA CGGBP1 CGRRF1 CHAF1A CHD1L CHD2 CHD7 CHD9 CHN2 CHP1 CHPT1 CHRM3 CHTOP CIAPIN1 CIITA CIMAP1B CIMIP2A CLBA1 CLCA2 CLCN3 CLCN4 CLDN12 CLDN20 CLDN4 CLEC1A CLIP1 CLK1 CLN6 CLN8 CLOCK CLSPN CLTA CLTB CLU CMTM6 CNBD1 CNOT4 COA6 COA7 COIL COL10A1 COL14A1 COL15A1 COL6A5 COMP COQ7 COX10 COX15 CPAP CPED1 CPM CPNE3 CPO CPSF2 CRABP1 CRCP CREB1 CREB3L3 CRYBB2 CSAD CSDE1 CSE1L CSMD1 CSNK1A1 CSNK1G1 CSNK1G2 CSPP1 CSTF1 CTC1 CTDSPL2 CUL5 CUL9 CWC27 CWF19L2 CXCL6 CXorf38 CYBB CYC1 CYP19A1 CYP21A2 CYP2C9 CYP2U1 CYP3A7-CYP3A51P CYP46A1 CYP4F22 CYP8B1 DAGLA DAO DAP3 DBT DCAF12 DCAF16 DCAF5 DCAF6 DCAF7 DCBLD1 DCDC1 DCHS1 DCLRE1C DCUN1D5 DDHD1 DDX17 DDX18 DDX24 DDX28 DDX3Y DDX42 DDX54 DDX6 DEF6 DEFB1 DEFB127 DELE1 DEUP1 DGCR6L DGKA DGKB DHODH DHX29 DHX30 DHX36 DHX9 DICER1 DIO2 DIS3 DLC1 DLEC1 DLG1 DLL3 DMAC2L DMD DMRT2 DNAH1 DNAH6 DNAJB1 DNAJB12 DNAJC17 DNAJC2 DNAJC21 DNM1 DNM2 DNPEP DOCK1 DOCK8 DOP1B DPF3 DPP9 DPYSL3 DRAXIN DRC3 DRG1 DRG2 DROSHA DSCAM DSEL DST DTYMK DUSP28 DYNC1H1 DYNC1LI2 DYNLRB1 E4F1 EBF3 EBNA1BP2 EDN1 EDRF1 EEA1 EEF1A1 EFCAB13 EFCAB14 EFCAB6 EHBP1 EHMT1 EID1 EIF1 EIF2B1 EIF4EBP2 EIF4G1 EIF4G3 EIF5 ELAC2 ELAVL1 ELFN1 ELFN2 ELK3 ELL ELOA ELP3 EMC1 EMC8 EML1 EML6 EMP2 EMSY ENAH ENPP1 ENTPD2 ENTR1 EPC1 EPG5 EPHA5 EPHA6 EPOR EPPK1 EPRS1 ERAP1 ERVW-1 ESCO1 ESCO2 ESF1 ESPNL ESYT3 ETS1 ETV1 ETV6 EVA1B EWSR1 EXOC4 EXOC5 EXOC6B EXOC7 EXOSC1 EXOSC10 EXOSC2 EXOSC3 EXOSC6 EZH1 EZR F10 F5 FAAP20 FABP6 FAF2 FAHD2A FAM111A FAM111B FAM117B FAM120A FAM120B FAM124A FAM131A FAM20A FAM222B FAM3A FAM47B FAM81B FANCD2 FANCE FANCI FANCM FBN3 FBXL12 FBXL18 FBXL2 FBXO3 FBXO38 FBXO39 FBXO42 FBXO7 FCN2 FCRL5 FEN1 FEZF2 FGD4 FGF21 FGFBP1 FGFR1OP2 FGFR2 FHAD1 FHIP2B FHL5 FIP1L1 FKBP15 FMN2 FNDC5 FOSL2 FOXD1 FOXF1 FOXH1 FOXL1 FOXN3 FOXP2 FOXRED2 FRA10AC1 FREM3 FRYL FSAF1 FSCN3 FTCD FTH1 FUOM FUS FUT6 FXR1 FYB2 G2E3 G3BP1 G3BP2 G6PC2 GABRA4 GABRA6 GABRG3 GAD2 GALNT1 GALNTL6 GALR1 GAPVD1 GART GAS2L2 GASK1B GATAD1 GDAP1 GEMIN8 GEN1 GET4 GFI1B GGA3 GGACT GIT2 GK GLG1 GLI1 GLIPR1L1 GLRB GLRX3 GLYAT GLYCTK GNA13 GNG12 GNL1 GNL3L GNRHR GOLGA1 GOLGA2 GOLGA8A GOSR2 GP2 GPAM GPATCH4 GPD2 GPHN GPKOW GPR153 GPR156 GPR161 GPR176 GPR3 GPR85 GPRC5D GPSM1 GRAMD2B GREB1 GRHL2 GRIA3 GRID1 GRIK1 GRIK2 GRIN1 GSK3B GSTA1 GTF2B GTF2E2 GTF2F1 GTF2I GTF3C5 GTSE1 GUCY2D GULP1 GXYLT1 H1-8 H2BW2 HACD2 HAP1 HCCS HDGFL1 HEATR6 HECTD1 HELLS HELZ2 HERC4 HGH1 HGS HHAT HIBADH HIC2 HINT3 HIP1R HIPK2 HIPK3 HLF HM13 HMGB1 HNRNPA2B1 HNRNPD HNRNPDL HNRNPM HNRNPR HNRNPU HOXA7 HOXB13 HOXD3 HOXD4 HPS5 HR HRH3 HRH4 HSBP1 HSF2BP HSP90AB1 HSPA14 HSPA4 HSPD1 HSPH1 HTATSF1 HYCC2 IFI16 IFNA10 IFNA14 IFNA21 IFT38 IGDCC3 IGFBP7 IGFL2 IGHMBP2 IGIP IKZF2 IKZF3 IKZF4 IL17A IL17B IL17RD IL22 IL31RA IL33 IL37 ILF3 ILRUN ING3 ING5 INHBC INKA2 INPP5B INS INTS15 INTS7 INTS9 IQGAP1 IRAG1 IRF6 ISG20L2 ISY1 ITGA8 ITGAD ITGB3 ITGB4 ITPRID1 ITPRIPL2 IVD IWS1 JAK3 JMJD4 JRK KANSL3 KARS1 KAT2A KATNBL1 KAZN KBTBD2 KBTBD4 KCNA2 KCNB1 KCNG4 KCNIP3 KCNIP4 KCNK17 KCNK2 KCNQ2 KCNQ3 KCTD5 KDM6B KHK KIAA1614 KIDINS220 KIF19 KIF25 KIF2A KIF5A KLC1 KLC3 KLF12 KLF16 KLF8 KLHL20 KLHL22 KLHL27 KLK3 KLRC3 KLRD1 KMT2A KMT5A KMT5B KNL1 KNOP1 KPNA3 KPNB1 KRABD2 KRAS KREMEN1 KRR1 KRT6A KRT73 KRT78 KRTAP1-3 KRTAP13-1 KRTAP4-11 KRTAP4-5 KRTAP7-1 KY L3MBTL1 L3MBTL2 LAMA2 LAMA3 LAMB4 LAMC3 LARP1 LARP4B LARS1 LAT LATS1 LCN6 LCP2 LDAH LDLRAD4 LENG1 LENG9 LETM1 LETM2 LGI1 LILRA5 LIM2 LIMS1 LIN37 LIPC LITAF LMLN LMNA LMO7 LOXL2 LOXL4 LPAR1 LPGAT1 LRIG2 LRP6 LRRC25 LRRC37A2 LRRC47 LRRC4C LRRC52 LSG1 LSM12 LSM14B LTN1 LUC7L LUC7L3 LYN LYNX1 LYPD3 LYRM2 MACF1 MACROH2A1 MAGEE2 MAGI2 MAGIX MAGOH MAK16 MALSU1 MAN1A2 MAN2C1 MAP2K4 MAP2K5 MAP3K10 MAP3K7 MAP4 MAP4K5 MAP7D3 MAPKAPK2 MAPKAPK5 MAPT MARCHF6 MARCHF9 MARVELD1 MAS1 MATR3 MAU2 MAX MBNL1 MBTD1 MCL1 MCM2 MCM4 MCM5 MCM7 MCTS1 MDFIC MDGA1 MDN1 ME2 MECP2 MED1 MED21 MED22 MED26 MED27 MED6 MEDAG MEF2C MEGF6 MEGF8 MEIS3 METTL14 METTL17 METTL6 METTL9 MFAP3L MFN2 MFNG MFSD6 MGRN1 MIA3 MICAL2 MICALL1 MIEF1 MIS18BP1 MKLN1 MKX MLANA MLLT10 MMP11 MMP19 MMP3 MOB1A MON1B MORF4L2 MOV10L1 MPDZ MPHOSPH10 MPND MRAP MRPL20 MRPL46 MRPL55 MRPS11 MRPS17 MRPS31 MRPS5 MRPS9 MRS2 MS4A15 MS4A4A MSH6 MSRB2 MT4 MTERF2 MTERF4 MTF2 MTFR1 MTG1 MTIF2 MTPAP MTRES1 MTREX MTRF1L MTUS2 MUC1 MUC6 MUCL3 MVB12B MYCBPAP MYCN MYH11 MYH14 MYL12A MYLK3 MYO1C MYO5A MYORG MYT1 N4BP2L1 NAA35 NAB1 NACC2 NADSYN1 NANS NAP1L4 NAPB NASP NAT2 NAV1 NAXE NBN NCLN NCOR2 NCR1 NCS1 NDFIP2 NDST4 NDUFA7 NDUFAB1 NDUFAF2 NDUFAF3 NDUFAF5 NDUFB2 NDUFS1 NDUFS2 NDUFS3 NECTIN1 NEGR1 NEK1 NELL1 NEMF NFAT5 NFATC2IP NFIA NFX1 NGDN NHSL1 NIFK NIPAL1 NIPBL NKAIN3 NKAIN4 NKTR NKX6-3 NLK NLRP5 NOL7 NOLC1 NOTCH2 NOX5 NPBWR1 NPHP1 NQO2 NR0B2 NR1H4 NR4A1 NR5A2 NRCAM NRP1 NRP2 NSD2 NSDHL NSFL1C NSMAF NSUN3 NT5C1B NTSR2 NUCKS1 NUDC NUDT4 NUFIP1 NUFIP2 NUMA1 NUP214 NUP43 NUP58 NUP85 NUP93 NUP98 NVL NXNL2 NXT2 OAF OAZ2 OAZ3 ODF2 OGA OGFOD1 OLFM1 OLFM3 OOSP2 OPRD1 OPRPN OR10J1 OR14J1 OR2H1 OR7E24 ORC2 ORC5 OSBPL5 OSBPL6 OSBPL8 OSGIN2 OTOF OTUB1 OTUD4 OTULINL OXR1 P4HA3 PABPC1 PAF1 PAH PAICS PALM2AKAP2 PALMD PARD3B PARD6G PARVA PATJ PATL1 PATZ1 PBDC1 PBOV1 PCDH10 PCDH7 PCDHAC1 PCDHB13 PCDHGC5 PCGF6 PCLO PCM1 PCNT PCOLCE PDAP1 PDCD5 PDCD6 PDCD7 PDCL PDE1A PDE4A PDE4D PDIA3 PDK3 PDPK1 PDPN PELO PER1 PES1 PFKP PGAM2 PGAP6 PGBD4 PGPEP1 PHACTR2 PHF13 PHF3 PHOX2A PHRF1 PICALM PIGO PIGT PIP4K2A PIP4K2B PIP4K2C PITPNA PITPNM2 PKD1L1 PKN2 PKP3 PLA2G3 PLAAT2 PLAC9 PLCB1 PLCE1 PLCH1 PLCH2 PLCXD3 PLEK2 PLG PLPBP PLRG1 PLS1 PLXNC1 PMVK PNISR PNLIPRP1 PNRC2 POFUT2 POLDIP2 POLH POLR1B POLR1E POLR1F POLR1H POLR2C POLR2F POP4 POP7 POSTN POU1F1 POU2F1 POU3F2 PPARGC1A PPARGC1B PPIF PPIG PPIL2 PPM1H PPM1K PPP1R10 PPP1R12C PPP1R2 PPP1R2C PPP1R3D PPP1R7 PPP1R9B PPP2R2A PPP2R2C PPP2R3A PPP4R2 PPP4R3A PPP5C PPP6R2 PRAM1 PRCP PRDM2 PRDM4 PRELP PRKAR1A PRKAR1B PRKCSH PRKDC PRKN PROS1 PRPF18 PRPF31 PRPF4 PRPF40A PRPH2 PRPS1 PRR29 PRRC1 PRRC2B PRRC2C PRSS12 PRSS2 PRSS37 PRUNE1 PSG11 PSG6 PSG9 PSMA7 PSMB1 PSMB2 PSMB3 PSMB7 PSMC3 PSMD1 PSMD5 PSMD6 PSME3 PSME3IP1 PSME4 PSPC1 PTAR1 PTEN PTGER3 PTH2 PTHLH PTK7 PTMS PTPN1 PTPN12 PTPN14 PTPRF PTPRG PTRH2 PUM3 PURB PWP1 PWP2 PXMP4 PYM1 RAB11FIP3 RAB18 RAB37 RAB3D RAB40C RABL3 RAD21 RAD23A RAD52 RAE1 RAMAC RANBP2 RANBP3 RANGAP1 RAPGEF1 RAPGEF2 RAPGEFL1 RAPH1 RARB RARS2 RASGRF2 RASSF3 RASSF8 RBBP9 RBM10 RBM17 RBM19 RBM22 RBM25 RBM26 RBM27 RBM41 RBM45 RBM48 RBM6 RBM8A RBSN RC3H2 RCBTB1 RCC1 RCHY1 RCOR3 RDH8 RDX REC114 RECK RECQL4 REG3G RELN RESF1 REV1 REX1BD REXO1 REXO4 RFC3 RFX3 RFX7 RGL3 RGS11 RGS4 RGS6 RHEBL1 RHOBTB3 RIC3 RIF1 RIMKLA RIOX2 RMND5A RNASEH2B RNASEL RNF11 RNF126 RNF141 RNF148 RNF19A RNF207 RNF8 RNGTT RNPC3 RNPS1 ROCK1 ROPN1L ROS1 RPF2 RPL38 RPLP0 RPP40 RPRD1A RPS27 RPS6KA6 RRM1 RRP1 RRP12 RRP9 RSRC1 RSRC2 RSU1 RTRAF RUNX2 RUVBL2 RWDD1 RXFP1 RXRB RXYLT1 S100A8 SACK1F SAFB SALL4 SART3 SBNO1 SCAF1 SCAF4 SCAMP2 SCAP SCARA5 SCARF2 SCFD1 SCGB1A1 SCN5A SCUBE1 SCYL2 SDC2 SDHAF2 SDK2 SEC14L2 SEC22C SEC23IP SEC24B SEC63 SECISBP2L SEL1L3 SELE SELENOH SEMA3D SEMA4F SEMA4G SEMA6A SENP1 SEPTIN6 SERBP1 SERINC3 SERPINA6 SERPINB12 SERPINB13 SERPINI2 SERTAD4 SESN3 SETD2 SETD4 SETD6 SETDB2 SETX SF3B1 SF3B2 SFSWAP SGCB SGK2 SH2D1A SH3BGRL SH3GL3 SH3TC2 SIGLEC8 SIK1 SIKE1 SINHCAF SIRT3 SKIC3 SKIC8 SKP2 SLC16A1 SLC16A5 SLC17A1 SLC1A2 SLC1A7 SLC22A13 SLC22A23 SLC24A2 SLC25A14 SLC25A35 SLC25A36 SLC25A37 SLC26A2 SLC29A1 SLC2A13 SLC2A5 SLC30A7 SLC30A8 SLC35E3 SLC35F6 SLC37A4 SLC38A1 SLC38A10 SLC38A7 SLC39A2 SLC39A6 SLC39A8 SLC45A4 SLC4A9 SLC51A SLC51B SLC52A2 SLC52A3 SLC5A11 SLC6A1 SLC7A1 SLC7A3 SLC8A1 SLC9B2 SLITRK2 SMAD5 SMARCD2 SMC3 SMC5 SMCHD1 SMCP SMG7 SMG8 SMIM12 SMIM2 SNAI2 SNED1 SNRNP35 SNRNP70 SNRPB SNRPD1 SNRPE SNTG2 SNUPN SON SOS2 SOX11 SOX13 SOX17 SOX21 SOX6 SP100 SP4 SPACA1 SPAG9 SPATA1 SPATA12 SPATA6L SPDEF SPDYA SPEG SPINT3 SPN SPOCK3 SPPL2B SPRR1A SPSB1 SPTA1 SPTAN1 SPTBN1 SPTLC1 SQLE SQSTM1 SREBF2 SREK1 SRF SRGAP1 SRP72 SRPK3 SRPRA SRRM2 SRSF10 SRSF3 SRSF4 SRSF7 SSRP1 ST13 ST7L ST8SIA3 STAB1 STAM2 STARD3 STAT5B STIP1 STK33 STK4 STOML1 STON2 STPG1 STRN STUM STX11 STX3 STX4 STXBP5L SUGP1 SUGT1 SULT1A1 SULT1C4 SUPT16H SUPV3L1 SURF1 SUV39H1 SVEP1 SYCP2 SYDE2 SYN3 SYNCRIP SYNPO2 SYT15 SYT2 SYT7 SZRD1 TACC3 TADA1 TADA2A TAF1 TAF11 TAF5L TAFA5 TANC2 TAOK1 TAPBP TARS2 TAS2R38 TAS2R5 TAS2R50 TBC1D10A TBC1D32 TBCD TBL1XR1 TBL3 TBP TBX1 TBX2 TCEAL3 TCP11L2 TDRD5 TEAD2 TEK TERB1 TES TET2 TEX2 TEX261 TEX9 TFAM TFAP2C TFB2M TFG TFPI TFRC TGFBRAP1 TGIF2 TGM6 TGS1 THAP4 THAP6 THOC2 THRA THRAP3 THY1 TIA1 TIGD3 TIMM10 TIMM23 TIMM50 TIPIN TLL2 TLR1 TLR4 TLR8 TM2D1 TMBIM4 TMC8 TMCO6 TMEFF2 TMEM106A TMEM106B TMEM108 TMEM11 TMEM120B TMEM121 TMEM168 TMEM177 TMEM196 TMEM213 TMEM242 TMEM245 TMEM270 TMEM33 TMEM42 TMEM47 TMEM63A TMLHE TMOD3 TMT1A TNFRSF10B TNFRSF10D TNK1 TNPO2 TNR TNRC6B TNRC6C TOE1 TOMM22 TOP1 TOR1AIP2 TOX4 TP73 TPM4 TPMT TPP2 TPR TPRA1 TRA2B TRAF7 TREML4 TRIM10 TRIM2 TRIM38 TRIM4 TRIM42 TRIM50 TRIM58 TRIM72 TRIOBP TRIR TRMO TRMT44 TRMT9B TRPM7 TSC2 TSGA10 TSLIG2 TSN TSPAN16 TSPAN3 TSPY1 TSR1 TTC32 TTC33 TTL TTLL6 TTR TUBA1C TUBB TUFM TUSC3 TUT7 TXNRD1 TXNRD2 TYRP1 TYSND1 TYW2 U2AF2 UBA6 UBAP2 UBASH3B UBE2D4 UBE2H UBE2J2 UBE2W UBE3A UBE3C UBL4B UBN1 UBOX5 UBXN4 UCK1 UCKL1 UCP1 UEVLD UFD1 UGCG UGGT1 UGT1A6 UGT2A3 UGT2B15 UNC13A UNC5C UPF1 UQCR10 USF3 USO1 USP1 USP10 USP12 USP25 USP34 USP47 USP49 USP7 UTP11 UTP23 UTP4 VASH1 VDAC3 VGLL1 VMA21 VMA22 VPS13B VPS18 VPS26C VPS35 VPS35L VPS37D VPS4A VPS50 VSTM4 VTCN1 VTI1A VWA3A VWA5B1 VWF WAC WARS2 WASF2 WASHC4 WASL WBP4 WDFY1 WDFY3 WDR1 WDR19 WDR3 WDR44 WDR59 WDR70 WDR75 WDR77 WDR89 WDR97 WFDC3 WNK1 WNK3 WNT4 WNT5A WTAP WWOX XCR1 XPNPEP1 XPO5 XRCC5 XRCC6 XRN2 XYLT1 XYLT2 YARS1 YBX1 YJU2 YLPM1 YME1L1 YPEL1 YRDC YTHDC1 YTHDF2 YWHAZ ZBED6 ZBTB24 ZBTB43 ZBTB45 ZBTB7C ZC2HC1A ZC3H11A ZC3H13 ZC3H14 ZC3H15 ZC3H7A ZC4H2 ZCCHC10 ZCCHC12 ZDHHC17 ZDHHC21 ZDHHC22 ZDHHC3 ZEB1 ZFP41 ZFP91 ZFPL1 ZFPM2 ZFR ZFYVE16 ZGRF1 ZIC3 ZKSCAN1 ZMYM5 ZMYND11 ZMYND8 ZNF107 ZNF174 ZNF195 ZNF200 ZNF202 ZNF207 ZNF221 ZNF3 ZNF365 ZNF37A ZNF391 ZNF41 ZNF44 ZNF451 ZNF479 ZNF483 ZNF503 ZNF530 ZNF541 ZNF549 ZNF560 ZNF567 ZNF578 ZNF609 ZNF638 ZNF653 ZNF655 ZNF678 ZNF689 ZNF70 ZNF71 ZNF710 ZNF721 ZNF764 ZNF771 ZNF777 ZNF800 ZNF81 ZNF830 ZNF831 ZNF875 ZNF90 ZNF92 ZNF99 ZRANB1 ZRANB2 ZSCAN20 ZSCAN21 ZSCAN32 ZWILCH ZYG11B
